Paper: PMC11306988
Source: Rummagene, which extracts columns of genes from supplementary tables. Genes are given as human symbols even where the study used another organism, and not in the table's order.

Column: ol-28-04-14602.nxml-Table_I-Gene
Genes (10): DDIT3, FAM20C, GAPDH, HERPUD1, IL24, MMP1, MMP3, PLEC, TNFSF15, YWHAB
